Paper: PMC13665378
Gene lists read by software from the paper's tables and supplementary files (Rummagene). Names were converted to human gene symbols, whatever the organism studied; row order is not kept.

Column: v1.xml-Table_2-Gene_ID
Genes (8): RGS5, UNC5D, H3C8, H3C2, H2AC14, NEK2, LRRC7, CDC20

Column: v1.xml-Table_3-Gene_ID
Genes (6): MT3, PLEKHA6, DLK1, ISM2, RASGEF1A, TUBB2B

Column: v1.xml-Table_4-Gene_ID
Genes (7): LBP, SLC47A2, ADGRF5, DMRT3, PCDH17, PENK, AOC1

Column: v1.xml-Table_5-Gene_ID
Genes (10): ZNF536, GNLY, HLA-DRB1, CCKAR, RASGRF2, TMEM176A, LPL, OCLN, CADM2, IQGAP3
